Source: Rummagene, which extracts columns of genes from supplementary tables. Genes are given as human symbols even where the study used another organism, and not in the table's order.

Genes (68): A2M, ACTB, AGXT2, AHCY, AHSG, ALB, ALDH1L1, ALDH2, ALDH6A1, ALDH8A1, ANXA5, APOA1, APOA4, APOC3, APOE, ARG1, ASS1, BHMT, C3, CA3, CAT, CFL1, CLU, CP, CRP, CTH, CYB5A, DDT, EEF1A1, ENO1, ENO2, FABP4, FBP1, GAPDH, GC, GPD1, GSTA1, HAAO, HGD, HP, HPX, HSP90B1, HSPA5, HSPD1, IDH1, KHK, OTC, PBLD, PDHB, PEBP1, PIGR, PKLR, PRDX1, PRDX3, PRDX5, PRDX6, PYGL, QDPR, RPSA, SERPINA1, SLC4A1, SOD1, SULT1A1, TALDO1, TKFC, TKT, VIM, YWHAZ
Column: Table_4.xlsx-S4a-Unnamed_1
Caption: S3 . Of these, 68 proteins (13.68%) overlapped between species ( Figure 2A ; **Table S4A**)  Click here for additional data file

Genes (12): A2M, AHSG, APOA1, APOA4, APOE, C3, CP, GC, HP, HPX, PIGR, SERPINA1
Column: Table_4.xlsx-S4b-Unnamed_1
Caption: S3 . Of these, 68 proteins (13.68%) overlapped between species ( Figure 2A ; **Table S4A**)  Click here for additional data file

Genes (20): AGXT2, ALB, ALDH1L1, ALDH2, ALDH6A1, ANXA5, BHMT, CYB5A, GAPDH, GSTA1, HSP90B1, HSPA5, KHK, OTC, PDHB, PRDX3, PRDX5, PRDX6, RPSA, SLC4A1
Column: Table_4.xlsx-S4c-Unnamed_1
Caption: S3 . Of these, 68 proteins (13.68%) overlapped between species ( Figure 2A ; **Table S4A**)  Click here for additional data file

Genes (52): A1BG, A2M, AGT, AHSG, ALB, AMBP, APCS, APOA1, APOA2, APOA4, APOB, APOC1, APOC3, APOD, APOE, APOH, AZGP1, B2M, C1QA, C3, C4A, C4B, CFB, CFH, CFHR1, CLU, CP, CRP, CST3, F2, FGA, FGB, FGG, GC, GPX3, HBB, HP, HPX, HRG, ITIH4, KNG1, LPA, LRG1, ORM1, PON1, RBP4, SERPINA1, SERPINA3, SERPINC1, SERPING1, SHBG, TTR
Column: Table_4.xlsx-S4d-Gene_ID
Caption: S3 . Of these, 68 proteins (13.68%) overlapped between species ( Figure 2A ; **Table S4A**)  Click here for additional data file

Genes (10): ALB, APOA1, CLU, CRP, GSTA1, HBB, HP, HPX, HSPD1, PADI4
Column: Table_4.xlsx-S4e-Unnamed_1
Caption: S3 . Of these, 68 proteins (13.68%) overlapped between species ( Figure 2A ; **Table S4A**)  Click here for additional data file

Genes (63): ACY1, ADH1A, ADH4, AGXT, AHCY, AKR1C4, ALDH1L1, ALDH8A1, ALDOB, ANXA5, ARG1, ASS1, BHMT, BLVRB, CA1, CA2, CA3, CAT, CES1, CFL1, CMBL, CRP, CTH, DDT, EEF1A1, ENO1, ENO2, FABP4, FBP1, GAPDH, GPD1, GSTA1, HAAO, HBA1, HBB, HGD, HPD, HPX, HSPA8, IDH1, LDHA, MTHFD1, PBLD, PEBP1, PGAM1, PGM1, PKLR, PPIA, PRDX1, PRDX2, PRDX5, PRDX6, PYGL, QDPR, S100A8, SELENBP1, SOD1, SULT1A1, TALDO1, TKFC, TKT, VIM, YWHAZ
Column: Table_4.xlsx-S4f-Unnamed_1
Caption: S3 . Of these, 68 proteins (13.68%) overlapped between species ( Figure 2A ; **Table S4A**)  Click here for additional data file

Genes (28): A1BG, AGT, AHSG, AMBP, APCS, APOA4, AZGP1, C4A, C4B, CFB, CFH, CP, CRP, EIF5A, F2, FGA, FGB, FGG, GC, GSTA1, HBB, HPX, ITIH4, KNG1, LRG1, SAA1, SERPINA3, SERPINC1
Column: Table_4.xlsx-S4g-Unnamed_1
Caption: S3 . Of these, 68 proteins (13.68%) overlapped between species ( Figure 2A ; **Table S4A**)  Click here for additional data file

Genes (103): A1BG, A2M, ACTG1, AGT, AHSG, AK7, ALB, AMBP, APCS, APOA1, APOA2, APOA4, APOB, APOC1, APOC3, APOD, APOE, APOH, AXL, AZGP1, B2M, C1QA, C3, C4A, C4B, CCL2, CCL20, CD33, CD40, CD5, CFB, CFH, CFHR1, CFHR5, CHGA, CLTC, CLU, COL12A1, CP, CRP, CST3, EIF5A, EXOG, F2, F7, FCN1, FGA, FGB, FGG, FKBP10, GC, GPX3, GSTA1, H4C1, HBB, HP, HPX, HRG, HSPA1A, HSPD1, IGFBP1, IL13, IL16, IL18, IL3, IL7, ITGB4, ITIH4, ITM2B, KNG1, KRT71, LPA, LRG1, MMP3, MUC16, NFATC1, NFATC2, NGF, ORM1, PADI4, PIGR, PON1, RAC2, RARRES2, RBP4, RO60, RPL15, RRAGA, S100P, SAA1, SERPINA1, SERPINA3, SERPINC1, SERPING1, SHBG, SPP1, TFF3, TIMP1, TNFRSF10C, TTR, UGP2, VCAM1, ZNF135
Column: Table_4.xlsx-S4i-Gene_ID
Caption: S3 . Of these, 68 proteins (13.68%) overlapped between species ( Figure 2A ; **Table S4A**)  Click here for additional data file

Genes (231): AADAT, ABAT, ABHD14B, ACADM, ACADS, ACADVL, ACLY, ACO2, ACOX1, ACSL1, ACTB, ACTN1, ACY1, ADH1A, ADH4, AGXT, AGXT2, AHCY, AK2, AKR1C1, AKR1C4, AKR1D1, AKR7A2, ALB, ALDH1L1, ALDH2, ALDH6A1, ALDH8A1, ALDOB, ANXA5, APOA1, APOC3, ARG1, ARHGDIA, ASPDH, ASS1, ATP5F1A, ATP5F1B, BAAT, BCKDHA, BHMT, BHMT2, BLVRB, BPHL, CA1, CA2, CA3, CABP1, CACYBP, CALR, CAPG, CAPZA1, CASP14, CAT, CBR1, CCT8, CES1, CFL1, CLU, CMBL, COL1A1, COL1A2, COMT, COX6A1, CPNE4, CPS1, CRP, CRYL1, CS, CSAD, CTH, CTNNA1, CYB5A, CYP2C19, DDT, DGAT2, DHCR7, DMTF1, ECH1, ECHDC3, ECI1, EEF1A1, ELAC2, ENO1, ENO2, ETFB, ETFDH, FABP4, FBP1, FDFT1, GAPDH, GATD3, GCDH, GLUD1, GMPS, GNB2, GPD1, GSS, GSTA1, GSTA2, GSTM2, GTF2A1, H2BC1, H6PD, HAAO, HAGH, HBA1, HBB, HBG2, HDGF, HEBP1, HGD, HIBADH, HMGCL, HMGCS2, HNRNPK, HP, HPD, HPX, HSBP1, HSD17B10, HSD17B2, HSDL2, HSP90B1, HSPA5, HSPA8, HSPD1, HYOU1, IDH1, IDH2, IFI35, IRGM, JUNB, KHK, KLC1, KRT19, KRT7, KRT8, LACRT, LDHA, LHPP, MAP2K5, MAT1A, MMP9, MRE11, MTHFD1, NAPA, NDRG2, NDUFA10, NINJ1, NOS1, OLA1, OTC, PABPC1, PADI4, PAFAH1B2, PAIP2, PBLD, PC, PCCB, PDHB, PDHX, PDIA3, PDXK, PEBP1, PGAM1, PGM1, PGRMC1, PHB1, PHGDH, PKLR, PLIN2, PLXNA2, PNP, PPIA, PRDX1, PRDX2, PRDX3, PRDX4, PRDX5, PRDX6, PRKAR1A, PSMA3, PSMA6, PSMD4, PSME1, PYGL, QDPR, RAB1A, RAB3GAP1, RGN, RIDA, RPL21, RPL28, RPL39, RPLP0, RPN2, RPSA, RRBP1, S100A11, S100A8, SARDH, SCLY, SELENBP1, SFN, SLC2A1, SLC4A1, SNCG, SOD1, SOD2, SULT1A1, SULT1C2, SULT1E1, SUOX, TALDO1, TAPBP, TF, TKFC, TKT, TMEM14C, TOMM22, TPD52L2, TPM2, TPT1, TST, TUFM, TXNRD1, UGGT1, UQCRC2, VIM, YWHAZ
Column: Table_4.xlsx-S4j-Gene_ID
Caption: S3 . Of these, 68 proteins (13.68%) overlapped between species ( Figure 2A ; **Table S4A**)  Click here for additional data file

Genes (313): A1BG, A2M, AADAT, ABAT, ABHD14B, ACADS, ACADVL, ACLY, ACO1, ACOX1, ACSL1, ACTN1, ACY1, ADH1A, ADH1B, ADH1C, ADH4, ADH5, AGT, AGXT, AGXT2, AHCY, AHSG, AK2, AKR1A1, AKR1B10, AKR1C1, AKR1C2, AKR1C3, AKR1C4, AKR1D1, AKR7A2, AKR7A3, ALB, ALDH1A1, ALDH1L1, ALDH2, ALDH6A1, ALDH8A1, ALDH9A1, ALDOA, ALDOB, ALDOC, AMBP, ANXA5, AOX1, APCS, APOA1, APOA2, APOA4, APOB, APOC3, APOE, APOH, ARG1, ASL, ASS1, AZGP1, B2M, BAAT, BCKDHA, BHMT, BLVRB, BPHL, C3, C4A, C4B, C9, CA1, CA2, CA3, CABP1, CACYBP, CALM1, CALR, CAP1, CAPZA1, CAT, CBR1, CCT8, CD274, CES1, CFB, CFH, CFL1, CKM, CLTC, CMBL, CMPK1, CNDP2, COL12A1, COMT, CP, CPS1, CRP, CRYL1, CRYZ, CS, CSRP1, CTH, CTNNA1, CYB5A, CYP2C19, DBI, DCXR, DDT, DPYS, DPYSL2, ECH1, ECI1, EEF1A1, EEF2, EIF5A, ENO1, ENO2, ENO3, EPHX2, ESD, ETFB, EXOG, F2, FABP1, FABP4, FAH, FASN, FBP1, FDFT1, FGA, FGB, FGG, FH, FTCD, FTH1, FTL, GAPDH, GATD3, GC, GCDH, GDI2, GLO1, GLUD1, GNB2, GNMT, GOT1, GPD1, GPI, GRHPR, GSS, GSTA1, GSTA2, GSTM1, GSTO1, GSTZ1, H4C1, H6PD, HAAO, HAGH, HBA1, HBB, HBD, HBG1, HBG2, HEBP1, HGD, HMGCS2, HNRNPK, HPD, HPX, HRG, HSD17B10, HSP90AA1, HSP90AB1, HSP90B1, HSPA1A, HSPA5, HSPA8, HSPD1, HYOU1, IDH1, IDH2, IFI35, ITGB4, ITIH4, JUNB, KHK, KNG1, KRT1, KRT10, KRT14, KRT2, KRT71, KRT8, KRT9, LACRT, LAP3, LDHA, LDHB, LGALS1, LHPP, LRG1, LUM, MAGIX, MAP2K5, MAT1A, MDH1, MMP9, MPST, MSN, MTHFD1, NAMPT, NASP, NDRG2, NINJ1, NIT2, NME1, NNMT, NOS1, OLA1, ORM1, OTC, PADI4, PAFAH1B2, PARK7, PBLD, PCCB, PCDH1, PDHB, PDHX, PDIA3, PEBP1, PFN1, PGAM1, PGD, PGK1, PGM1, PHGDH, PKLR, PKM, PLIN2, PLS3, PLXNA2, PON1, PPA1, PPIA, PRDX1, PRDX2, PRDX3, PRDX5, PRDX6, PRKAR1A, PSAT1, PSMD4, PSME1, PTGR1, PYGL, QDPR, QPRT, RAC2, RBP1, RGN, RIDA, RPLP0, RPN2, RPSA, RRAGA, S100A8, S100A9, S100P, SAA1, SARDH, SCLY, SDC1, SELENBP1, SERPINA3, SERPINC1, SERPING1, SFN, SHMT1, SLC2A1, SLC4A1, SOD1, SORD, SPP1, SULT1A1, SULT1E1, SULT2A1, TAGLN, TAGLN2, TALDO1, TKFC, TKT, TPI1, TPM2, TPM3, TPT1, TST, TTR, TUFM, TXN, TYMP, UBA1, UBC, UGDH, UPB1, UQCRC2, VCL, VIM, VTN, YWHAB, YWHAE, YWHAG, YWHAQ, YWHAZ
Column: Table_4.xlsx-S4k-Gene_ID
Caption: S3 . Of these, 68 proteins (13.68%) overlapped between species ( Figure 2A ; **Table S4A**)  Click here for additional data file

Genes (147): ACO2, ACTB, AK7, ALB, ALDH2, ALDH6A1, AMBP, ANXA5, APOA1, APOB, APOC1, APOD, APOH, ASPDH, ASS1, ATP5F1A, ATP5F1B, ATP5F1E, ATP5ME, AZGP1, BHMT, BHMT2, BID, C1QA, C3, C4A, C4B, CA3, CANX, CAPG, CAT, CCL17, CCL5, CD33, CFHR1, CFHR5, CFL1, CLU, COL1A1, COL1A2, COX5B, COX6A1, CPNE4, CSAD, CSTB, DGAT2, DHCR7, DMTF1, EIF5A, ELAC2, ENO2, FABP4, FCN1, FGA, FKBP10, FKBP1A, FLNA, GAPDH, GMPS, GPX3, GSTA1, GSTM2, GTF2A1, H2BC1, H2BC15, H2BC18, H2BC26, H3-3A, H3-5, H4C1, HDGF, HIBADH, HMGB1, HP, HPX, HSBP1, HSD17B2, HSDL2, HSPA1A, HSPA9, HSPD1, HSPE1, IGFBP1, IRGM, ITM2B, KHK, KLC1, KRT19, KRT7, LPA, LRG1, MRE11, NDUFA10, NEDD8, NFATC1, NFATC2, PAIP2, PBLD, PDIA3, PDXK, PF4, PFN1, PGD, PGM1, PGRMC1, PIGR, PNP, PPBP, PRDX4, PTMS, RAB3GAP1, RARRES2, RBP4, RGN, RO60, RPL15, RPL21, RPL28, RPL39, RPS21, RTN4, S100A11, SAA1, SERPINA1, SERPING1, SH3BGRL, SLC4A1, SNCG, SOD1, SOD2, SULT1C2, SULT1E1, SUMO2, SUOX, SZRD1, TF, TMEM14C, TMSB10, TMSB4X, TOMM22, TPD52L2, TPI1, TUBB, TXNRD1, UGGT1, UGP2, ZNF135
Column: Table_4.xlsx-S4l-Gene_ID
Caption: S3 . Of these, 68 proteins (13.68%) overlapped between species ( Figure 2A ; **Table S4A**)  Click here for additional data file

Genes (36): A2M, ACTG1, AHSG, ALB, AMBP, APCS, APOA1, APOA4, APOE, AXL, C3, CCL2, CCL20, CD40, CD5, CP, CRP, F7, GC, GSTA1, HP, HPX, IL13, IL18, IL3, IL7, MMP3, MUC16, NGF, PIGR, SERPINA1, SHBG, TFF3, TIMP1, TNFRSF10C, VCAM1
Column: Table_4.xlsx-S4m-Gene_ID
Caption: S3 . Of these, 68 proteins (13.68%) overlapped between species ( Figure 2A ; **Table S4A**)  Click here for additional data file

Genes (40): ALB, ALDH2, ALDH6A1, AMBP, ANXA5, APOA1, APOB, APOH, ASS1, AZGP1, BHMT, C3, C4A, C4B, CA3, CAT, CFL1, EIF5A, ENO2, FABP4, FGA, GAPDH, GSTA1, H4C1, HPX, HSPD1, KHK, LRG1, PBLD, PDIA3, PFN1, PGD, PGM1, RGN, SAA1, SERPING1, SLC4A1, SOD1, SULT1E1, TPI1
Column: Table_4.xlsx-S4n-Gene_ID
Caption: S3 . Of these, 68 proteins (13.68%) overlapped between species ( Figure 2A ; **Table S4A**)  Click here for additional data file

Genes (13): A2M, AHSG, ALB, APCS, APOA1, APOA4, APOE, C3, CP, CRP, GC, GSTA1, HPX
Column: Table_4.xlsx-S4o-Gene_ID
Caption: S3 . Of these, 68 proteins (13.68%) overlapped between species ( Figure 2A ; **Table S4A**)  Click here for additional data file

Genes (8): ALB, APOA1, C3, GSTA1, HP, HPX, PIGR, SERPINA1
Column: Table_4.xlsx-S4p-Unnamed_1
Caption: S3 . Of these, 68 proteins (13.68%) overlapped between species ( Figure 2A ; **Table S4A**)  Click here for additional data file

Genes (5): ALB, APOA1, C3, GSTA1, HPX
Column: Table_4.xlsx-S4q-Gene_ID
Caption: S3 . Of these, 68 proteins (13.68%) overlapped between species ( Figure 2A ; **Table S4A**)  Click here for additional data file

Genes (39): ACLY, ACTB, ACY1, ADH4, AGXT2, AHSG, AKR1C1, ALB, ALDH1L1, ALDH2, ALDH6A1, ALDOB, ANXA5, APOA1, APOB, APOH, ASS1, CA1, CFL1, CP, CRP, CYB5A, FGA, GAPDH, GC, GSTA1, HP, HPX, HSP90B1, HSPD1, KHK, OTC, PDIA3, PIGR, PRDX5, RGN, RPSA, SULT1E1, TFF3
Column: Table_4.xlsx-S4r-Gene_ID
Caption: S3 . Of these, 68 proteins (13.68%) overlapped between species ( Figure 2A ; **Table S4A**)  Click here for additional data file

Genes (453): A1BG, A2M, AADAT, ABAT, ABHD14B, ACADM, ACADS, ACADVL, ACLY, ACO1, ACO2, ACOX1, ACSL1, ACTB, ACTG1, ACTN1, ACY1, ADH1A, ADH1B, ADH1C, ADH4, ADH5, AGT, AGXT, AGXT2, AHCY, AHSG, AK2, AK7, AKR1A1, AKR1B10, AKR1C1, AKR1C2, AKR1C3, AKR1C4, AKR1D1, AKR7A2, AKR7A3, ALB, ALDH1A1, ALDH1L1, ALDH2, ALDH6A1, ALDH8A1, ALDH9A1, ALDOA, ALDOB, ALDOC, AMBP, ANXA5, AOX1, APCS, APOA1, APOA2, APOA4, APOB, APOC1, APOC3, APOD, APOE, APOH, ARG1, ASL, ASPDH, ASS1, ATP5F1A, ATP5F1B, ATP5F1E, ATP5ME, AXL, AZGP1, B2M, BAAT, BCKDHA, BHMT, BHMT2, BID, BLVRB, BPHL, C1QA, C3, C4A, C4B, C9, CA1, CA2, CA3, CABP1, CACYBP, CALM1, CALR, CANX, CAP1, CAPG, CAPZA1, CASP14, CAT, CBR1, CCL17, CCL2, CCL20, CCL5, CCT8, CD274, CD33, CD40, CD5, CES1, CFB, CFH, CFHR1, CFHR5, CFL1, CHGA, CKM, CLTC, CLU, CMBL, CMPK1, CNDP2, COL12A1, COL1A1, COL1A2, COMT, COX5B, COX6A1, CP, CPNE4, CPS1, CRP, CRYL1, CRYZ, CS, CSAD, CSRP1, CST3, CSTB, CTH, CTNNA1, CYB5A, CYP2C19, DBI, DCXR, DDT, DGAT2, DHCR7, DMTF1, DPYS, DPYSL2, ECH1, ECHDC3, ECI1, EEF1A1, EEF2, EIF5A, ELAC2, ENO1, ENO2, ENO3, EPHX2, ESD, ETFB, ETFDH, EXOG, F2, F7, FABP1, FABP4, FAH, FASN, FBP1, FCN1, FDFT1, FGA, FGB, FGG, FH, FKBP10, FKBP1A, FLNA, FTCD, FTH1, FTL, GAPDH, GATD3, GC, GCDH, GDI2, GLO1, GLUD1, GMPS, GNB2, GNMT, GOT1, GPD1, GPI, GPX3, GRHPR, GSS, GSTA1, GSTA2, GSTM1, GSTM2, GSTO1, GSTZ1, GTF2A1, H2BC1, H2BC15, H2BC18, H2BC26, H3-3A, H3-5, H4C1, H6PD, HAAO, HAGH, HBA1, HBB, HBD, HBG1, HBG2, HDGF, HEBP1, HGD, HIBADH, HMGB1, HMGCL, HMGCS2, HNRNPK, HP, HPD, HPX, HRG, HSBP1, HSD17B10, HSD17B2, HSDL2, HSP90AA1, HSP90AB1, HSP90B1, HSPA1A, HSPA5, HSPA8, HSPA9, HSPD1, HSPE1, HYOU1, IDH1, IDH2, IFI35, IGFBP1, IL13, IL16, IL18, IL3, IL7, IRGM, ITGB4, ITIH4, ITM2B, JUNB, KHK, KLC1, KNG1, KRT1, KRT10, KRT14, KRT19, KRT2, KRT7, KRT71, KRT8, KRT9, LACRT, LAP3, LDHA, LDHB, LGALS1, LHPP, LPA, LRG1, LUM, MAGIX, MAP2K5, MAT1A, MDH1, MMP3, MMP9, MPST, MRE11, MSN, MTHFD1, MUC16, NAMPT, NASP, NDRG2, NDUFA10, NEDD8, NFATC1, NFATC2, NGF, NINJ1, NIT2, NME1, NNMT, NOS1, OLA1, ORM1, OTC, PABPC1, PADI4, PAFAH1B2, PAIP2, PARK7, PBLD, PCCB, PCDH1, PDHB, PDHX, PDIA3, PDXK, PEBP1, PF4, PFN1, PGAM1, PGD, PGK1, PGM1, PGRMC1, PHB1, PHGDH, PIGR, PKLR, PKM, PLIN2, PLS3, PLXNA2, PNP, PON1, PPA1, PPBP, PPIA, PRDX1, PRDX2, PRDX3, PRDX4, PRDX5, PRDX6, PRKAR1A, PSAT1, PSMA3, PSMA6, PSMD4, PSME1, PTGR1, PTMS, PYGL, QDPR, QPRT, RAB1A, RAB3GAP1, RAC2, RARRES2, RBP1, RBP4, RGN, RIDA, RO60, RPL15, RPL21, RPL28, RPL39, RPLP0, RPN2, RPS21, RPSA, RRAGA, RRBP1, RTN4, S100A11, S100A8, S100A9, S100P, SAA1, SARDH, SCLY, SDC1, SELENBP1, SERPINA1, SERPINA3, SERPINC1, SERPING1, SFN, SH3BGRL, SHBG, SHMT1, SLC2A1, SLC4A1, SNCG, SOD1, SOD2, SORD, SPP1, SULT1A1, SULT1C2, SULT1E1, SULT2A1, SUMO2, SUOX, SZRD1, TAGLN, TAGLN2, TALDO1, TAPBP, TF, TFF3, TIMP1, TKFC, TKT, TMEM14C, TMSB10, TMSB4X, TNFRSF10C, TOMM22, TPD52L2, TPI1, TPM2, TPM3, TPT1, TST, TTR, TUBB, TUFM, TXN, TXNRD1, TYMP, UBA1, UBC, UGDH, UGGT1, UGP2, UPB1, UQCRC2, VCAM1, VCL, VIM, VTN, YWHAB, YWHAE, YWHAG, YWHAQ, YWHAZ, ZNF135
Column: Table_3.xlsx-Table_S3-Gene_ID
Caption: identified by the selected studies (354 and 211 from humans and rats, respectively) ( **Table S3**)  Click here for additional data file

Paper: PMC8350337
